Gene lists read by software from the paper's tables and supplementary files (Rummagene). Names were converted to human gene symbols, whatever the organism studied; row order is not kept.

Genes (10): NANOG, BCHE, IFIT3, GPC6, MOGAT3, AMIGO2, SPOCK3, IL18, POU5F1, GAPDH
Column: Supplementaryfile1.docx-0-Name

Genes (19): DLST, LAP3, TLN1, PDLIM2, RNF213, RPL13A, RPS25, SOD1, BCL2L13, RUVBL2, ACLY, MRPL41, SUMO2, MX1, STAT1, PLOD2, IFIT3, SEC23A, RPL27
Column: Supplementaryfile1.docx-1-Supplemental_Table_S2_Upregulated_proteins_in_DS_compared_to_normal_derived_amniocytes_FC_Fold-Change_1

Genes (10): ACTB, PSMD4, FUNDC2, G3BP1, CSE1L, SFPQ, EDIL3, HNRNPAB, RPA1, PTMA
Column: Supplementaryfile1.docx-2-Supplemental_Table_S3_Downregulated_proteins_in_DS_compared_to_normal_derived_amniocytes_FC_Fold-Change_1

Genes (63): FHAD1, NBEA, POMK, GNA14, ARK2C, TMPPE, GRIK2, KLHL4, ZNF662, ZNF483, ODAD2, BCHE, ZFHX4, CNOT1, ZNF892, CYP51A1, NOS1AP, TMEM140, SFRP1, PRKDC, ASTN1, IFIT3, GNGT1, FRAS1, SEC24C, RAD50, P2RY2, WNT8B, AKAP3, GPC6, TRPM3, HEPH, RAPH1, HORMAD1, LEMD1, ABHD2, REL, ATP1A2, TBC1D14, IGSF9B, ZNF460, CTCFL, ADGRD1, AMIGO2, PLEKHM3, VWC2, OPN3, ZNF792, FRRS1, ADGRG1, PCDHAC2, CNTNAP3C, NEXMIF, FLG, PCDH11X, FHIP1A, TMEM178B, MID2, PRTG, LCP1, CDHR5, CRACD, PCDH11Y
Column: Supplementaryfile3.xlsx-upregulated_DEGs-gene_id

Genes (62): FLG, POMK, CRACD, FRAS1, TBC1D14, NOS1AP, RAPH1, PLEKHM3, AKAP3, ZNF460, ADGRD1, ATP1A2, ODAD2, CDHR5, SFRP1, HORMAD1, LEMD1, IGSF9B, ZNF483, TMPPE, CNTNAP3C, IFIT3, CNOT1, GNGT1, NBEA, GRIK2, SEC24C, PRTG, WNT8B, CYP51A1, ZNF662, OPN3, PRKDC, PCDH11X, PCDH11Y, GNA14, RAD50, ARK2C, ASTN1, NEXMIF, AMIGO2, FRRS1, ADGRG1, P2RY2, TRPM3, TMEM140, MID2, ZNF792, FHIP1A, GPC6, FHAD1, ZFHX4, REL, PCDHAC2, HEPH, LCP1, VWC2, CTCFL, BCHE, ABHD2, TMEM178B, KLHL4
Column: Supplementaryfile3.xlsx-upregulated_DEGs-gene_name

Paper: PMC13713015
